Paper: PMC7982593
Gene lists read by software from the paper's tables and supplementary files (Rummagene). Names were converted to human gene symbols, whatever the organism studied; row order is not kept.

Column: Table_1.docx-0-Genes; Table_1.docx-0-Sense_5_-3
Caption: Click here for additional data file
Genes (5): CCN2 YAP1 GAPDH SMAD7 LATS2
